Paper: PMC12229906
Source: Rummagene, which extracts columns of genes from supplementary tables. Genes are given as human symbols even where the study used another organism, and not in the table's order.

Column: ab-24-0905.nxml-Table_1-Gene_ID
Genes (12): FASN, GPR150, LRRC38, MT4, MYH13, NTRK3, RNF207, SBSPON, SCD, SDR16C5, SFRP1, SGIP1

Column: ab-24-0905-Supplementary-5.xlsx-Sheet1-symbol
Genes (264): ABCC11, ACKR4, ADAM23, ADAMTS4, ADAMTS6, ADGRF4, ADIPOQ, ADIRF, AIG1, AKAP3, ALDOA, ALDOB, ALS2CL, ANAPC4, ANKRD34B, AP1S2, ARHGAP20, ARHGAP42, ARHGEF10, ARMCX2, ASPHD2, ATP2B3, ATRN, B3GNT5, BARD1, BICD1, BSPRY, BTBD18, C16orf86, C17orf78, C22orf15, CACNA1H, CADM1, CALML5, CBX4, CCDC197, CD3E, CD5, CDHR3, CDT1, CDX4, CEBPA, CENPU, CES3, CFI, CHL1, CHN2, CHRDL2, CHRNA9, CIDEC, CLDN1, CLEC2L, CNTLN, CNTN2, COMP, CPSF6, CRYM, CTNNA3, CXCL10, CXCL9, CYP2R1, CYP4V2, DENND2D, DGAT2, DMXL2, DNAH6, DNMT3B, DRC11L, DYNC2H1, DZIP1, EEF1E1, EFCAB5, EFEMP1, ELOVL6, ELOVL7, ENOX1, ETV1, FAM171B, FASN, FLT4, FOXF1, G0S2, GAS2L3, GCKR, GFRA2, GLIS3, GNLY, GPR150, GPR171, GPRC5A, GRM3, GTF3C2, GUCY2D, GYG2, HACD2, HMOX1, HOXA3, HOXA7, HPSE2, INCA1, IRAG1, IRAK2, JAK3, KCNC3, KCNE4, KCNJ13, KCNMB1, KCTD1, KDM5D, KIF1A, KIF26A, KIT, KLHL13, KLHL4, KLHL42, KRT27, KRT80, LDAH, LDHB, LEP, LGALS12, LGI1, LIN7B, LMTK1, LRATD1, LRCH2, LRIG3, LRIT3, LRRC34, LRRC38, LRRCC1, LURAP1, LYVE1, MAMDC2, MAN2B2, MAP3K19, MAP9, MASTL, MDFIC, ME2, MFNG, MGAT3, MICU3, MLXIPL, MMRN1, MRM2, MTFR2, MYH13, MYO7A, N4BP3, NECAB3, NHERF1, NIPAL2, NLRP3, NMRK1, NPPC, NPTX1, NR2F1, NTRK3, OSBPL3, P2RY13, PAG1, PAK3, PAQR6, PARN, PBK, PCDH19, PGAP1, PLEKHB1, PLEKHN1, PLIN1, PLP1, PMAIP1, POLR1D, POU2AF3, PPARG, PPM1H, PPP1R1B, PPP2R2C, PREX2, PRKAR2B, PRSS22, PTGFR, PTN, PYROXD2, RAB27B, RAB6B, RASSF10, RDH5, RERG, RERGL, RGS6, RIMKLB, RINL, RNF128, RNF207, RPS28, SANBR, SBSPON, SCAI, SCD, SCN7A, SCRN1, SDR16C5, SDS, SEMA3D, SERPINB8, SERTM1, SFR1, SFRP1, SFRP5, SGIP1, SHB, SHCBP1L, SHISA3, SIX6, SLC12A1, SLC16A7, SLC24A3, SLC25A14, SLC51A, SMIM18, SPAG11B, SPATA4, STUM, STX1A, SYNE4, SYP, TAS2R40, TBX10, TCAF1, TDRD12, TFR2, TICRR, TIMELESS, TLCD3B, TLR6, TMEM215, TMIGD1, TMPRSS15, TMPRSS4, TOR4A, TPPP, TRABD2B, TRAF5, TRARG1, TRNAU1AP, TRPC1, TRPM4, UNC5C, UNC93A, VIPR2, VSNL1, VWA5A, WSB1, YES1, ZC2HC1C, ZC3H11D, ZC3H12B, ZDBF2, ZDHHC13, ZDHHC15, ZNF385D, ZNF483
